Paper: PMC7415441
Source: Rummagene, which extracts columns of genes from supplementary tables. Genes are given as human symbols even where the study used another organism, and not in the table's order.

Column: ott-13-7719.nxml--Gene
Caption: CCR5, E-cadherin, integrinβ1, and IFN-Gamma, The forward and reverse primer sequences are listed in **Table 1**  Primers used for qRT-PCRCCL2MMP9CCL5integrin-beta1E-cadherinGAPDHIL-10IL-4VEGFAALOX12CCL22IL12p40CCR1CCR3CCR4CCR5IFN-GammaTGF-beta1CSF1IL1beta
Genes (16): MMP9 CCR3 CCL5 CSF1 CCL22 IL10 IL1B TGFB1 IL4 ALOX12 GAPDH CCR1 CCL2 VEGFA CCR4 CCR5
